Paper: PMC10360078 (part 6 of 7)
Source: Rummagene, which extracts columns of genes from supplementary tables. Genes are given as human symbols even where the study used another organism, and not in the table's order.

Column: NRR-18-2482_Suppl2.pdf-168-Unnamed_0; NRR-18-2482_Suppl2.pdf-168-Unnamed_14
Caption: Differentially expressed genes identified in this study (CSCI_8w vs. sham)
Genes (14): TPGS2 PUM1 BTF3L4 RTL8C SOX3 TUT4 PHC2 CLOCK RBMX2 DTNA RAB33A ACP2 ELP2 FHOD3

Column: NRR-18-2482_Suppl2.pdf-169-Unnamed_0; NRR-18-2482_Suppl2.pdf-169-Unnamed_14
Caption: Differentially expressed genes identified in this study (CSCI_8w vs. sham)
Genes (14): COL4A2 UBAC2 ARGLU1 STT3A TMED7 ETS1 ARHGAP32 NREP TAOK3 TPP2 NAA35 APC GOLM1 AGTPBP1

Column: NRR-18-2482_Suppl2.pdf-170-Unnamed_0; NRR-18-2482_Suppl2.pdf-170-Unnamed_14
Caption: Differentially expressed genes identified in this study (CSCI_8w vs. sham)
Genes (12): CD36 DMTF1 MSI1 DTX1 ADGRB3 SRPK2 CCDC146 SYNCRIP MTO1 BICDL1 RNFT2 SNX14

Column: NRR-18-2482_Suppl2.pdf-171-Unnamed_0; NRR-18-2482_Suppl2.pdf-171-Unnamed_14
Caption: Differentially expressed genes identified in this study (CSCI_8w vs. sham)
Genes (9): ATP5MC2 PHF21A CD63 AKIRIN2 GDF11 EPHA7 MAP3K7 ITGA7 CAPRIN1

Column: NRR-18-2482_Suppl2.pdf-172-Unnamed_0; NRR-18-2482_Suppl2.pdf-172-Unnamed_14
Caption: Differentially expressed genes identified in this study (CSCI_8w vs. sham)
Genes (12): SEMA4F OS9 RAB11FIP5 PRADC1 HNRNPA1 FAIM2 REPS1 CCT7 CD164 COQ10A KRT7 PPP1R1A

Column: NRR-18-2482_Suppl2.pdf-173-Unnamed_0; NRR-18-2482_Suppl2.pdf-173-Unnamed_14
Caption: Differentially expressed genes identified in this study (CSCI_8w vs. sham)
Genes (13): SLC9A5 DYSF DHX9 USP15 GNS SMYD5 KIAA1614 GLUL KIAA0513 STX6 AGT DYNC1LI2 KLHL36

Column: NRR-18-2482_Suppl2.pdf-174-Unnamed_0; NRR-18-2482_Suppl2.pdf-174-Unnamed_14
Caption: Differentially expressed genes identified in this study (CSCI_8w vs. sham)
Genes (14): ISCU TSLIG2 DNAJB2 CKAP4 CAB39 CEP350 TGFBRAP1 EPC2 REV1 COX5B RC3H1 NIBAN1 MRPL44 EIF4E2

Column: NRR-18-2482_Suppl2.pdf-175-Unnamed_0; NRR-18-2482_Suppl2.pdf-175-Unnamed_14
Caption: Differentially expressed genes identified in this study (CSCI_8w vs. sham)
Genes (11): SUCLA2 LMO7 PCDH8 EDNRB PLXNC1 TBC1D4 WASHC4 GPNMB SPRY2 COG3 ITM2B

Column: NRR-18-2482_Suppl2.pdf-176-Unnamed_0; NRR-18-2482_Suppl2.pdf-176-Unnamed_14
Caption: Differentially expressed genes identified in this study (CSCI_8w vs. sham)
Genes (12): SRSF1 NMT1 CCM2 DBNL BZW2 ZFHX2 HUS1 ALPK3 CALCOCO2 RAC1 RSAD1 DGKB

Column: NRR-18-2482_Suppl2.pdf-177-Unnamed_0
Caption: Differentially expressed genes identified in this study (CSCI_8w vs. sham)
Genes (16): MARCHF7 VEZF1 TRA2B NDUFB5 WDR33 SKIL TEX2 EPRS1 TBR1 SAP130 DCAF7 GALNT5 BRIP1 KAT7 RPS6KC1 SCN2A

Column: NRR-18-2482_Suppl2.pdf-177-Unnamed_14
Caption: Differentially expressed genes identified in this study (CSCI_8w vs. sham)
Genes (15): KAT7 TEX2 GALNT5 SAP130 TBR1 DCAF7 VEZF1 NDUFB5 BRIP1 RPS6KC1 SKIL EPRS1 TRA2B SCN2A WDR33

Column: NRR-18-2482_Suppl2.pdf-178-Unnamed_0; NRR-18-2482_Suppl2.pdf-178-Unnamed_14
Caption: Differentially expressed genes identified in this study (CSCI_8w vs. sham)
Genes (12): NIBAN2 ECPAS STAM KLF4 BIN1 RALGPS1 ST6GALNAC4 ABI1 GYPC LRRC8A YME1L1 DNAJC1

Column: NRR-18-2482_Suppl2.pdf-179-Unnamed_0; NRR-18-2482_Suppl2.pdf-179-Unnamed_14
Caption: Differentially expressed genes identified in this study (CSCI_8w vs. sham)
Genes (10): PSMB7 GOLGA1 GABBR2 STXBP1 DAB2IP ANGPTL2 TEX10 CDK5RAP2 PRPF4 ALDOB

Column: NRR-18-2482_Suppl2.pdf-180-Unnamed_0; NRR-18-2482_Suppl2.pdf-180-Unnamed_14
Caption: Differentially expressed genes identified in this study (CSCI_8w vs. sham)
Genes (15): DNAJB5 KIF13A DERL1 RANBP6 LMX1B ANP32B PLAA ENPP2 HINT2 RPL35 DMAC1 RPS6 RNF38 GRHPR TLN1

Column: NRR-18-2482_Suppl2.pdf-181-Unnamed_0; NRR-18-2482_Suppl2.pdf-181-Unnamed_14
Caption: Differentially expressed genes identified in this study (CSCI_8w vs. sham)
Genes (15): GMPR FLOT1 NRM MTCH1 HMGA1 FAM8A1 TFAP2A TUBB2A MDC1 UQCC2 TMEM63B TAF8 TMEM14B CPEB2 TJAP1

Column: NRR-18-2482_Suppl2.pdf-182-Unnamed_0; NRR-18-2482_Suppl2.pdf-182-Unnamed_14
Caption: Differentially expressed genes identified in this study (CSCI_8w vs. sham)
Genes (11): SORL1 SLCO5A1 CREBZF NUMA1 THAP12 SULF1 RNF121 FCHSD2 PRCP SDCBP RAB30

Column: NRR-18-2482_Suppl2.pdf-183-Unnamed_0; NRR-18-2482_Suppl2.pdf-183-Unnamed_14
Caption: Differentially expressed genes identified in this study (CSCI_8w vs. sham)
Genes (12): RTF1 RPLP1 PARP6 CTDSPL2 SLTM YAP1 DCUN1D5 ITGA11 MAP2K5 RDX MMP7 SMAD6

Column: NRR-18-2482_Suppl2.pdf-184-Unnamed_0; NRR-18-2482_Suppl2.pdf-184-Unnamed_14
Caption: Differentially expressed genes identified in this study (CSCI_8w vs. sham)
Genes (15): IFT172 RAB1A FBXO11 TRIM54 HADHB FNBP1L ADAM10 ATRAID SLC44A5 RSL24D1 SELENOI DTNB ACTR1A LRPPRC ACTR2

Column: NRR-18-2482_Suppl2.pdf-185-Unnamed_0; NRR-18-2482_Suppl2.pdf-185-Unnamed_14
Caption: Differentially expressed genes identified in this study (CSCI_8w vs. sham)
Genes (16): ITPRID2 DUSP5 MYOF SMARCAL1 OLA1 ZNF365 RPS24 ARL3 PLCE1 CIRSR IDH1 HECW2 DNAJC13 LBX1 METTL5 TACC2

Column: NRR-18-2482_Suppl2.pdf-186-Unnamed_0; NRR-18-2482_Suppl2.pdf-186-Unnamed_14
Caption: Differentially expressed genes identified in this study (CSCI_8w vs. sham)
Genes (15): AP1AR COPS4 COX17 SHF HNRNPD SLC49A4 SLC35A5 SECISBP2L INTS14 HERC6 PCDH10 ABI2 PARP16 ITGAV HERC3

Column: NRR-18-2482_Suppl2.pdf-187-Unnamed_0; NRR-18-2482_Suppl2.pdf-187-Unnamed_14
Caption: Differentially expressed genes identified in this study (CSCI_8w vs. sham)
Genes (15): RGS3 RAP1GDS1 CNOT6L PPP3CA AEBP2 GABARAPL1 ETV6 HADH BLTP1 SHROOM3 B4GALNT3 G3BP2 SEC31A LARP1B MAPK8IP3

Column: NRR-18-2482_Suppl2.pdf-188-Unnamed_0; NRR-18-2482_Suppl2.pdf-188-Unnamed_14
Caption: Differentially expressed genes identified in this study (CSCI_8w vs. sham)
Genes (14): PPFIA2 ZCRB1 NUP58 TPH2 LLPH SMARCC2 CLSTN3 PEX5 MAP3K12 VAMP1 TARBP2 KANSL2 GLTP PHLDA1

Column: NRR-18-2482_Suppl2.pdf-189-Unnamed_0; NRR-18-2482_Suppl2.pdf-189-Unnamed_14
Caption: Differentially expressed genes identified in this study (CSCI_8w vs. sham)
Genes (21): ZNF740 SETD1B MFAP1 NAA30 ESD TCF12 MBNL2 RAB15 WDR20 SBNO1 DCAF5 ESYT1 RBM26 DENR HNRNPA1L2 GALNT6 RAB20 NOVA1 MDGA2 ANKRD52 KCNH5

Column: NRR-18-2482_Suppl2.pdf-190-Unnamed_0; NRR-18-2482_Suppl2.pdf-190-Unnamed_14
Caption: Differentially expressed genes identified in this study (CSCI_8w vs. sham)
Genes (17): TSPAN3 IGF1R SRP14 TLNRD1 SERF2 ANP32A ETFA NCOA2 NTRK3 POLG LYSMD2 CDAN1 TPM1 GTF2A2 BAHD1 DNAJA4 TLE3

Column: NRR-18-2482_Suppl2.pdf-191-Unnamed_0; NRR-18-2482_Suppl2.pdf-191-Unnamed_14
Caption: Differentially expressed genes identified in this study (CSCI_8w vs. sham)
Genes (14): FURIN UQCRC2 ARMC5 KIFC3 ZFHX3 GLYR1 DHX38 MYLK3 ARHGAP17 NOL3 CDH11 FTO MFGE8 CRTC3

Column: NRR-18-2482_Suppl2.pdf-192-Unnamed_0; NRR-18-2482_Suppl2.pdf-192-Unnamed_14
Caption: Differentially expressed genes identified in this study (CSCI_8w vs. sham)
Genes (16): TOB1 NCOR1 GID4 ZCCHC14 NDUFB10 MBTPS1 CDH13 RHOT2 RPL3L DEF8 RPS2 RANBP10 MAP1LC3B PCTP MYOCD COPS3

Column: NRR-18-2482_Suppl2.pdf-193-Unnamed_0; NRR-18-2482_Suppl2.pdf-193-Unnamed_14
Caption: Differentially expressed genes identified in this study (CSCI_8w vs. sham)
Genes (16): GREB1L ADCYAP1 ASXL3 PELP1 CLTC ANAPC11 NARF NPEPPS MINK1 GALNT1 SS18 ARRB2 SGSM2 OSBPL1A CSNK1D ESCO1

Column: NRR-18-2482_Suppl2.pdf-194-Unnamed_0; NRR-18-2482_Suppl2.pdf-194-Unnamed_14
Caption: Differentially expressed genes identified in this study (CSCI_8w vs. sham)
Genes (14): RNF157 NT5C3B IGFBP4 SAMD1 MBD1 MAPK4 CBX8 ZCCHC2 GRB7 RETREG3 SMAD4 ARK2C CACNA1A ERBB2

Column: NRR-18-2482_Suppl2.pdf-195-Unnamed_0; NRR-18-2482_Suppl2.pdf-195-Unnamed_14
Caption: Differentially expressed genes identified in this study (CSCI_8w vs. sham)
Genes (11): DUS3L COL6A2 COL6A1 TMEM91 APP CAPN10 LMTK3 BRD4 SIRT3 NFIC RNPEPL1

Column: NRR-18-2482_Suppl2.pdf-196-Unnamed_0; NRR-18-2482_Suppl2.pdf-196-Unnamed_14
Caption: Differentially expressed genes identified in this study (CSCI_8w vs. sham)
Genes (10): CARM1 PSMB6 PRDM16 RPS11 RERE RPL13A CTU1 SLC2A5 NOSIP PADI1

Column: NRR-18-2482_Suppl2.pdf-197-Unnamed_0; NRR-18-2482_Suppl2.pdf-197-Unnamed_14
Caption: Differentially expressed genes identified in this study (CSCI_8w vs. sham)
Genes (15): AZIN2 WDTC1 DMRTA2 PGD HSPG2 MYOM3 SERBP1 MAP3K6 MTF2 PTPRF RPS8 LMO4 TINAGL1 EFHD2 RPL11

Column: NRR-18-2482_Suppl2.pdf-198-Unnamed_0; NRR-18-2482_Suppl2.pdf-198-Unnamed_14
Caption: Differentially expressed genes identified in this study (CSCI_8w vs. sham)
Genes (18): COP1 ZNF697 TIPRL DPT MGST3 STRIP1 ILDR2 CREG1 SDHC ATP1B1 PSMA5 HDGF CASQ1 DCAF6 USP21 PFDN2 MRPL24 POU2F1

Column: NRR-18-2482_Suppl2.pdf-199-Unnamed_0; NRR-18-2482_Suppl2.pdf-199-Unnamed_14
Caption: Differentially expressed genes identified in this study (CSCI_8w vs. sham)
Genes (11): ANP32E PI4KB RGL1 SF3B4 MCL1 RORC XPR1 LYPLAL1 ABL2 LHX9 SNX27

Column: NRR-18-2482_Suppl2.pdf-200-Unnamed_0; NRR-18-2482_Suppl2.pdf-200-Unnamed_14
Caption: Differentially expressed genes identified in this study (CSCI_8w vs. sham)
Genes (16): SYT14 SUSD4 EFNA3 DTL SELENBP1 ENSA TPM3 HAX1 GATAD2B GABPB2 UBAP2L SMYD2 ARNT RAB13 LTAP1 KCNN3

Column: NRR-18-2482_Suppl2.pdf-201-Unnamed_0; NRR-18-2482_Suppl2.pdf-201-Unnamed_14
Caption: Differentially expressed genes identified in this study (CSCI_8w vs. sham)
Genes (14): PPFIA4 FBXO28 PLEKHA6 MBOAT2 ACTA1 INTS3 PARP1 LBR CDC42BPA ARF1 CEP170 GUK1 SRP9 SNAP47

Column: NRR-18-2482_Suppl2.pdf-202-Unnamed_0; NRR-18-2482_Suppl2.pdf-202-Unnamed_14
Caption: Differentially expressed genes identified in this study (CSCI_8w vs. sham)
Genes (15): NPHP1 VPS54 SNRNP200 CAMKMT ZC3H8 MEIS1 RHOB WDPCP CALM2 ARL8A HNRNPLL SLC20A1 GALM THNSL2 TPRKB

Column: NRR-18-2482_Suppl2.pdf-203-Unnamed_0; NRR-18-2482_Suppl2.pdf-203-Unnamed_14
Caption: Differentially expressed genes identified in this study (CSCI_8w vs. sham)
Genes (13): KANSL1L DLX1 UBXN4 UNC80 SLC4A10 ACKR3 AMMECR1L PKP4 HSPD1 SCN1A UBR3 TMEFF2 GALNT13

Column: NRR-18-2482_Suppl2.pdf-204-Unnamed_0; NRR-18-2482_Suppl2.pdf-204-Unnamed_14
Caption: Differentially expressed genes identified in this study (CSCI_8w vs. sham)
Genes (20): CPNE9 CTDSPL COPS7B RABL3 RETREG2 DYNC1LI1 TRPC1 RPL32 UBA3 CTDSP1 PTPRG LRIG1 LPP GOLGA4 MED12L ATG3 CNTN4 CNOT9 TMEM44 ZNF660

Column: NRR-18-2482_Suppl2.pdf-205-Unnamed_0; NRR-18-2482_Suppl2.pdf-205-Unnamed_14
Caption: Differentially expressed genes identified in this study (CSCI_8w vs. sham)
Genes (9): STXBP5L SNCA EPHA5 ANK2 SLIT2 EIF2B5 CAMK2D DCAF1 ECE2

Column: NRR-18-2482_Suppl2.pdf-206-Unnamed_0; NRR-18-2482_Suppl2.pdf-206-Unnamed_14
Caption: Differentially expressed genes identified in this study (CSCI_8w vs. sham)
Genes (14): NDUFS6 BTF3 PIK3R1 RPL37 FEM1C ARHGAP26 CDH18 COMMD10 RASA1 PPIP5K2 SSBP2 PAM RPS3A SFRP2

Column: NRR-18-2482_Suppl2.pdf-207-Unnamed_0; NRR-18-2482_Suppl2.pdf-207-Unnamed_14
Caption: Differentially expressed genes identified in this study (CSCI_8w vs. sham)
Genes (18): TRIM41 RSPO3 PHIP PSD2 ZMAT2 TTBK1 MMUT FAXC TNIP1 PNRC1 HIGD2A FBXO38 TENM2 RPL7L1 DDX46 FAM193B LRRTM2 RNF44

Column: NRR-18-2482_Suppl2.pdf-208-Unnamed_0; NRR-18-2482_Suppl2.pdf-208-Unnamed_14
Caption: Differentially expressed genes identified in this study (CSCI_8w vs. sham)
Genes (18): PURB TMEM209 MDH2 TMEM140 LUC7L2 INTS15 CHLSN TRAPPC14 TMEM168 SHROOM2 ARHGAP18 ZMYM4 ATXN7L1 SH3KBP1 WTAP TLK2 GNA12 NIPSNAP2

Column: NRR-18-2482_Suppl2.pdf-209-Unnamed_0; NRR-18-2482_Suppl2.pdf-209-Unnamed_14
Caption: Differentially expressed genes identified in this study (CSCI_8w vs. sham)
Genes (12): HDAC8 ZMYM3 MSN IL2RG SNX12 EBP NONO CASK OGT NDUFB11 TAF1 KDM6A

Column: NRR-18-2482_Suppl2.pdf-210-Unnamed_0; NRR-18-2482_Suppl2.pdf-210-Unnamed_14
Caption: Differentially expressed genes identified in this study (CSCI_8w vs. sham)
Genes (15): ATP6V1B2 PLPBP RPL7 ST18 NSD3 TRIM55 TACC1 GPC3 FRMPD3 ADHFE1 PRPS1 RBMX HMBOX1 RPL10 ZNF711

Column: NRR-18-2482_Suppl2.pdf-211-Unnamed_0; NRR-18-2482_Suppl2.pdf-211-Unnamed_14
Caption: Differentially expressed genes identified in this study (CSCI_8w vs. sham)
Genes (14): AOPEP AK3 NDUFB9 RSPO2 VLDLR PLPPR1 EBAG9 UHRF2 PLIN2 MTDH ZNF462 EIF3H STOM NFIB

Column: NRR-18-2482_Suppl2.pdf-212-Unnamed_0; NRR-18-2482_Suppl2.pdf-212-Unnamed_14
Caption: Differentially expressed genes identified in this study (CSCI_8w vs. sham)
Genes (14): MIGA2 MRRF ZEB1 GLUD1 ALAD SH3GLB2 CAMK2G GSN CACNA1B SURF1 ANKRD1 HERC4 RPL7A SURF6

Column: NRR-18-2482_Suppl2.pdf-213-Unnamed_0; NRR-18-2482_Suppl2.pdf-213-Unnamed_14
Caption: Differentially expressed genes identified in this study (CSCI_8w vs. sham)
Genes (14): CNNM2 TCF7L2 CNOT12 CELF1 PGAP2 GSTO1 LRRC4C HIKESHI IMMP1L SESN3 TAF5 INA PDCD11 DGKZ

Column: NRR-18-2482_Suppl2.pdf-214-Unnamed_0; NRR-18-2482_Suppl2.pdf-214-Unnamed_14
Caption: Differentially expressed genes identified in this study (CSCI_8w vs. sham)
Genes (14): PAK1 MTA2 INTS4 NCAM1 AASDHPPT RPS3 LAMTOR1 CPSF7 TENM4 KAT14 EML3 SERPINH1 HYOU1 GRIK4

Column: NRR-18-2482_Suppl2.pdf-215-Unnamed_0; NRR-18-2482_Suppl2.pdf-215-Unnamed_14
Caption: Differentially expressed genes identified in this study (CSCI_8w vs. sham)
Genes (15): SCN2B LSM14B CDH22 MPZL2 TAGLN TM7SF2 EI24 JPH2 PLCB3 MTCL2 SIDT2 LTO1 PPP4C FEZ1 VPS51

Column: NRR-18-2482_Suppl2.pdf-216-Unnamed_0; NRR-18-2482_Suppl2.pdf-216-Unnamed_14
Caption: Differentially expressed genes identified in this study (CSCI_8w vs. sham)
Genes (14): TMEM219 TAOK2 PTS CDH8 ALDOA DLG2 GPM6A DIXDC1 ADGRL3 DLAT SAP18 CNKSR2 ARID5B CRIM1

Column: NRR-18-2482_Suppl2.pdf-217-Unnamed_0; NRR-18-2482_Suppl2.pdf-217-Unnamed_14
Caption: Differentially expressed genes identified in this study (CSCI_8w vs. sham)
Genes (12): ITPR1 ABTB3 CACNA1C UBC DIP2C CSNK1G3 EIF4E TMEM263 ABCB9 TEX30 ANK3 MAGI1

Column: NRR-18-2482_Suppl2.pdf-218-Unnamed_0; NRR-18-2482_Suppl2.pdf-218-Unnamed_14
Caption: Differentially expressed genes identified in this study (CSCI_8w vs. sham)
Genes (17): FHIP2A ACAD8 ME3 MBIP UPF2 NPAS3 DPYSL4 AKAP6 VTI1A VPS26B ANO4 WWC2 NEK7 NUBPL QDPR ZNF827 SCLT1

Column: NRR-18-2482_Suppl2.pdf-219-Unnamed_0; NRR-18-2482_Suppl2.pdf-219-Unnamed_14
Caption: Differentially expressed genes identified in this study (CSCI_8w vs. sham)
Genes (14): TLCD4 BICD1 ACSL1 RABGAP1L DST CACUL1 ASTN1 GUF1 SLC25A4 PABPC3 PTPN14 PARP8 TIAL1 BAG3

Column: NRR-18-2482_Suppl2.pdf-220-Unnamed_0; NRR-18-2482_Suppl2.pdf-220-Unnamed_14
Caption: Differentially expressed genes identified in this study (CSCI_8w vs. sham)
Genes (15): PDK1 POU4F1 ARL14EP EPG5 ARK2N TGOLN2 GRID2 HOMER1 OBI1 UHMK1 SETBP1 TMEM178A HSPB8 MGAT5 ATP5F1A

Column: NRR-18-2482_Suppl2.pdf-221-Unnamed_0; NRR-18-2482_Suppl2.pdf-221-Unnamed_14
Caption: Differentially expressed genes identified in this study (CSCI_8w vs. sham)
Genes (14): GPR180 GRIA4 GJA1 USP12 CCDC50 SPARCL1 PANK1 SLC16A12 RASGRP3 PFKM MBNL1 PAN3 ZNF256 ZFP36L2

Column: NRR-18-2482_Suppl2.pdf-222-Unnamed_0; NRR-18-2482_Suppl2.pdf-222-Unnamed_14
Caption: Differentially expressed genes identified in this study (CSCI_8w vs. sham)
Genes (16): RBMS1 HNRNPDL ADGRA3 CYRIB LGI2 SMARCA5 RANBP2 CAST MED21 ZIC1 AHCTF1 ASAP1 HNRNPU SCOC TXNDC11 NR4A2

Column: NRR-18-2482_Suppl2.pdf-223-Unnamed_0; NRR-18-2482_Suppl2.pdf-223-Unnamed_14
Caption: Differentially expressed genes identified in this study (CSCI_8w vs. sham)
Genes (18): CHD1 ADPRHL1 MSI2 CACNA2D1 RMND5A CMIP TRAPPC8 TBCEL CFDP1 HS2ST1 SREK1 PPP2R5E PTPRD ZUP1 UBALD1 KCTD15 TRIP12 UBP1

Column: NRR-18-2482_Suppl2.pdf-224-Unnamed_0; NRR-18-2482_Suppl2.pdf-224-Unnamed_14
Caption: Differentially expressed genes identified in this study (CSCI_8w vs. sham)
Genes (14): RETREG1 ANKH TOMM70 BUB3 PDLIM3 PRKCA TNIK ENAH ABCA9 FYRD1 ATP5MC3 SORBS2 JPH3 OBSCN

Column: NRR-18-2482_Suppl2.pdf-225-Unnamed_0; NRR-18-2482_Suppl2.pdf-225-Unnamed_14
Caption: Differentially expressed genes identified in this study (CSCI_8w vs. sham)
Genes (16): PLCL2 NCAM2 RABGEF1 FGD5 ATP5PF WNT7A EPHB1 PDE1C APOOL DPH3 ANKRD40 C21orf91 CA10 GABPA APCDD1 ACSS1

Column: NRR-18-2482_Suppl2.pdf-226-Unnamed_0; NRR-18-2482_Suppl2.pdf-226-Unnamed_14
Caption: Differentially expressed genes identified in this study (CSCI_8w vs. sham)
Genes (15): AZIN1 PTPRN2 CDK19 DBI PI4K2A CNOT8 GRIA1 GTF3C6 LARP1 HDIP1 RHOC SLC25A28 OXA1L GRAMD2B USP25

Column: NRR-18-2482_Suppl2.pdf-227-Unnamed_0; NRR-18-2482_Suppl2.pdf-227-Unnamed_14
Caption: Differentially expressed genes identified in this study (CSCI_8w vs. sham)
Genes (12): PDIA4 SLC24A2 NUP205 TTN TMEM237 RRAGA ELMO1 HYCC2 ADCY8 FZD7 OTOA MIER3

Column: NRR-18-2482_Suppl2.pdf-228-Unnamed_0; NRR-18-2482_Suppl2.pdf-228-Unnamed_14
Caption: Differentially expressed genes identified in this study (CSCI_8w vs. sham)
Genes (16): KIF5A MAP3K7CL SCAF4 CARNMT1 ART3 MICU3 MMP16 HEMK2 RWDD2B ATP5MJ CCT8 KCNMA1 RMND1 DRAM2 TIAM1 GNAQ

Column: NRR-18-2482_Suppl2.pdf-229-Unnamed_0; NRR-18-2482_Suppl2.pdf-229-Unnamed_14
Caption: Differentially expressed genes identified in this study (CSCI_8w vs. sham)
Genes (15): SH3RF2 EEF1A1 KAT6B PHF6 PCDH1 HK1 MED19 ZDHHC5 UNC5D FGF18 SUPV3L1 NPTN ZFAND3 PPP2R2B UQCRB

Column: NRR-18-2482_Suppl2.pdf-230-Unnamed_0; NRR-18-2482_Suppl2.pdf-230-Unnamed_14
Caption: Differentially expressed genes identified in this study (CSCI_8w vs. sham)
Genes (14): NSMCE2 ATP2B2 RPUSD3 EIF4A2 SEC13 LHFPL4 BRPF1 AIFM1 COX6A2 ZIC3 FBXO32 ZFYVE9 NTAN1 FBRS

Column: NRR-18-2482_Suppl2.pdf-231-Unnamed_0; NRR-18-2482_Suppl2.pdf-231-Unnamed_14
Caption: Differentially expressed genes identified in this study (CSCI_8w vs. sham)
Genes (14): FZD1 CACNA1D SSBP3 AFAP1L1 NRG1 TSC22D3 RNF111 RBPMS APPL1 SMG1 MMP14 FCHO2 SYN2 VPS26C

Column: NRR-18-2482_Suppl2.pdf-232-Unnamed_0; NRR-18-2482_Suppl2.pdf-232-Unnamed_14
Caption: Differentially expressed genes identified in this study (CSCI_8w vs. sham)
Genes (16): ETS2 FMNL2 CREB3L1 MEGF11 UBN2 PANK4 BRAF ERG BABAM2 SKI TMEM164 AGAP1 TAB3 TSPAN18 DYRK1A KCNJ15

Column: NRR-18-2482_Suppl2.pdf-233-Unnamed_0; NRR-18-2482_Suppl2.pdf-233-Unnamed_14
Caption: Differentially expressed genes identified in this study (CSCI_8w vs. sham)
Genes (15): EIF5B WASF2 COPG2 CUL4B PRXL2C DYNC1I1 NRG2 MRAS RNF207 EMSY AHCYL2 AUTS2 TRIM63 ZC3H18 PPP1R15B

Column: NRR-18-2482_Suppl2.pdf-234-Unnamed_0; NRR-18-2482_Suppl2.pdf-234-Unnamed_14
Caption: Differentially expressed genes identified in this study (CSCI_8w vs. sham)
Genes (14): GPAT4 PAXBP1 STC1 SYNJ1 TOMM40L TAGLN2 PINK1 CACHD1 NDUFS2 EDA FBXW5 B4GALT3 USF1 SON

Column: NRR-18-2482_Suppl2.pdf-235-Unnamed_0; NRR-18-2482_Suppl2.pdf-235-Unnamed_14
Caption: Differentially expressed genes identified in this study (CSCI_8w vs. sham)
Genes (14): PTMS ADIPOR1 UBE2Z CYB5R1 ADPGK CSRP1 RCAN1 RUNX1 ATP5MC1 TNNI1 GJD2 PSMD4 PSMB4 ACTC1

Column: NRR-18-2482_Suppl2.pdf-236-Unnamed_0; NRR-18-2482_Suppl2.pdf-236-Unnamed_14
Caption: Differentially expressed genes identified in this study (CSCI_8w vs. sham)
Genes (14): CELF3 STARD9 EFCAB14 UBR1 BTG2 RGS12 ZYX NAE1 RSPRY1 PSKH1 ABR TPPP3 FAM131B C1R

Column: NRR-18-2482_Suppl2.pdf-237-Unnamed_0; NRR-18-2482_Suppl2.pdf-237-Unnamed_14
Caption: Differentially expressed genes identified in this study (CSCI_8w vs. sham)
Genes (17): U2AF1 TFF1 GATD3 SSU72 CALM3 NPR2 LSS KALRN ZNF362 NR2F6 RRP1B CSTB ATAD3B TRAPPC10 RRP1 MIX23 NDUFV3

Column: NRR-18-2482_Suppl2.pdf-238-Unnamed_0; NRR-18-2482_Suppl2.pdf-238-Unnamed_14
Caption: Differentially expressed genes identified in this study (CSCI_8w vs. sham)
Genes (15): PCSK7 CHTOP TAOK1 FLAD1 PLPP7 ZER1 SIK3 NLRX1 VPS11 MCM3AP GPSM1 ADAMTS13 BRSK1 C19orf47 UBE2Q1

Column: NRR-18-2482_Suppl2.pdf-239-Unnamed_0
Caption: Differentially expressed genes identified in this study (CSCI_8w vs. sham)
Genes (18): IER2 SQSTM1 FCRL3 ANO10 PSMC2 LY6E MGAT4B RPL8 MYL3 CPSF4 PWWP3A LMNA CELF5 ALKBH4 RUSC1 UBQLN4 CRTC2 NAPEPLD

Column: NRR-18-2482_Suppl2.pdf-239-Unnamed_14
Caption: Differentially expressed genes identified in this study (CSCI_8w vs. sham)
Genes (17): PSMC2 UBQLN4 CRTC2 FCRL3 ALKBH4 MGAT4B LY6E NAPEPLD ANO10 SQSTM1 CELF5 CPSF4 MYL3 IER2 RUSC1 LMNA RPL8

Column: NRR-18-2482_Suppl2.pdf-240-Unnamed_0; NRR-18-2482_Suppl2.pdf-240-Unnamed_14
Caption: Differentially expressed genes identified in this study (CSCI_8w vs. sham)
Genes (11): TMEM143 ZNF385A AP2M1 SRSF2 PCYT1A ZNF577 DVL3 COX7A1 ITGA5 GRIN2C BDH1

Column: NRR-18-2482_Suppl2.pdf-241-Unnamed_0; NRR-18-2482_Suppl2.pdf-241-Unnamed_14
Caption: Differentially expressed genes identified in this study (CSCI_8w vs. sham)
Genes (16): LARP4 SLC25A45 LSM12 STX5 EIF4A1 UBXN1 LEMD2 RPL29 NXF1 WDR90 PLCD3 GNG3 SNRNP25 SHANK1 FMNL3 TAMALIN

Column: NRR-18-2482_Suppl2.pdf-242-Unnamed_0; NRR-18-2482_Suppl2.pdf-242-Unnamed_14
Caption: Differentially expressed genes identified in this study (CSCI_8w vs. sham)
Genes (11): ELAVL4 SYVN1 LRP5 CZIB ACOT11 PRKAA2 ITIH3 BEND5 USP24 CMPK1 ZYG11B

Column: NRR-18-2482_Suppl2.pdf-243-Unnamed_0; NRR-18-2482_Suppl2.pdf-243-Unnamed_14
Caption: Differentially expressed genes identified in this study (CSCI_8w vs. sham)
Genes (16): NFIA MXRA8 JAK1 KLHL21 NTNG1 ZSWIM5 CAMK2N1 B3GALT2 PEF1 MYSM1 DNAJB4 OMA1 RBBP4 FUBP1 PDPN NEXN

Column: NRR-18-2482_Suppl2.pdf-244-Unnamed_0; NRR-18-2482_Suppl2.pdf-244-Unnamed_14
Caption: Differentially expressed genes identified in this study (CSCI_8w vs. sham)
Genes (13): HFM1 ZNF281 IER5 RBM15 MAPKAPK2 KCNJ9 PEA15 SLC30A7 ATXN7L2 ZNF326 BROX BRINP3 AGL

Column: NRR-18-2482_Suppl2.pdf-245-Unnamed_0; NRR-18-2482_Suppl2.pdf-245-Unnamed_14
Caption: Differentially expressed genes identified in this study (CSCI_8w vs. sham)
Genes (13): WDR26 SMC6 KCNJ3 MRPL55 CAPN2 DPY30 FRZB LRATD1 COQ8A LRRTM1 NEUROD1 H3-3A VSNL1

Column: NRR-18-2482_Suppl2.pdf-246-Unnamed_0; NRR-18-2482_Suppl2.pdf-246-Unnamed_14
Caption: Differentially expressed genes identified in this study (CSCI_8w vs. sham)
Genes (12): GABRB1 XIRP2 S100A9 ANTXR2 RPRD2 S100A11 EN1 ALPI PDLIM5 NPPC CGGBP1 CCNYL1

Column: NRR-18-2482_Suppl2.pdf-247-Unnamed_0; NRR-18-2482_Suppl2.pdf-247-Unnamed_14
Caption: Differentially expressed genes identified in this study (CSCI_8w vs. sham)
Genes (14): TMEM183A ARPC2 EIF4E3 EOGT FBLN2 SSR2 ATP1A1 FSTL1 HIPK1 CCT3 HDAC11 KBTBD8 PBXIP1 IGFBP7

Column: NRR-18-2482_Suppl2.pdf-248-Unnamed_0; NRR-18-2482_Suppl2.pdf-248-Unnamed_14
Caption: Differentially expressed genes identified in this study (CSCI_8w vs. sham)
Genes (16): SPTA1 CLASP2 GMPS STT3B PPP4R2 RPL22L1 AIM2 SYNPR PPM1K CCDC191 RYBP ATXN7 SPICE1 CADPS TIPARP SUCLG1

Column: NRR-18-2482_Suppl2.pdf-249-Unnamed_0; NRR-18-2482_Suppl2.pdf-249-Unnamed_14
Caption: Differentially expressed genes identified in this study (CSCI_8w vs. sham)
Genes (18): ABHD6 PCOLCE2 SLMAP LRRC2 IL17RC FYCO1 APBB2 ZNF513 CCNL1 CRELD1 GYG1 SPDYA U2SURP ZDHHC3 RYK RPL9 TTC14 WDR43

Column: NRR-18-2482_Suppl2.pdf-250-Unnamed_0; NRR-18-2482_Suppl2.pdf-250-Unnamed_14
Caption: Differentially expressed genes identified in this study (CSCI_8w vs. sham)
Genes (15): IFT122 CAMK2N2 SENP2 FBXO40 ZNF148 TKT ZMYM6 TASOR BAP1 RFC4 GRIK3 ELP6 PBRM1 PRKCD MEAF6

Column: NRR-18-2482_Suppl2.pdf-251-Unnamed_0; NRR-18-2482_Suppl2.pdf-251-Unnamed_14
Caption: Differentially expressed genes identified in this study (CSCI_8w vs. sham)
Genes (15): NAA15 ANXA5 ARLN BSN HSPA4L SHISA5 RAD54L2 SPRY1 CEP44 H2AZ1 HMGB2 FBXO8 ABLIM2 WDR82 LRPAP1

Column: NRR-18-2482_Suppl2.pdf-252-Unnamed_0; NRR-18-2482_Suppl2.pdf-252-Unnamed_14
Caption: Differentially expressed genes identified in this study (CSCI_8w vs. sham)
Genes (16): RNF180 EBF1 UBLCP1 ANKRA2 GRPEL2 RICTOR TMEM161B PGGT1B ABCE1 OTUD4 NIPBL STARD4 F2RL2 HHIP EGFLAM CMYA5

Column: NRR-18-2482_Suppl2.pdf-253-Unnamed_0
Caption: Differentially expressed genes identified in this study (CSCI_8w vs. sham)
Genes (11): CREBRF NSA2 STXBP5 UQCRQ TBXT TLX3 SEPTIN8 TXLNB CITED2 KLKB1 GRIK2

Column: NRR-18-2482_Suppl2.pdf-253-Unnamed_14
Caption: Differentially expressed genes identified in this study (CSCI_8w vs. sham)
Genes (10): TBXT STXBP5 CREBRF CITED2 GRIK2 KLKB1 UQCRQ TXLNB NSA2 TLX3

Column: NRR-18-2482_Suppl2.pdf-254-Unnamed_0; NRR-18-2482_Suppl2.pdf-254-Unnamed_14
Caption: Differentially expressed genes identified in this study (CSCI_8w vs. sham)
Genes (15): CTSB ELAPOR2 SAP30L MIOS NEUROD6 RELL2 FABP5 USP49 GPR85 IQUB RPS14 SP8 COL1A2 TRA2A RP9

Column: NRR-18-2482_Suppl2.pdf-255-Unnamed_0; NRR-18-2482_Suppl2.pdf-255-Unnamed_14
Caption: Differentially expressed genes identified in this study (CSCI_8w vs. sham)
Genes (13): SLC4A2 SPAG11B INTS1 CDK5 ALDH7A1 ORC5 CSMD3 PEX2 MICALL2 RAD21 OXR1 TMUB1 COX6C

Column: NRR-18-2482_Suppl2.pdf-256-Unnamed_0; NRR-18-2482_Suppl2.pdf-256-Unnamed_14
Caption: Differentially expressed genes identified in this study (CSCI_8w vs. sham)
Genes (13): UBAP1 PSIP1 FREM1 ABCA1 NUDT2 CCDC171 TMEM65 FAM219A YWHAZ NIPSNAP3B OSR2 WASHC5 VIRMA

Column: NRR-18-2482_Suppl2.pdf-257-Unnamed_0; NRR-18-2482_Suppl2.pdf-257-Unnamed_14
Caption: Differentially expressed genes identified in this study (CSCI_8w vs. sham)
Genes (17): PTCHD1 BRWD3 OTUD1 AQP7 PIGA PCDH19 HNRNPK ZHX1 METTL2B VCP WNK2 PGAP4 SLITRK5 STRBP GAPVD1 ARHGAP12 SVEP1

Column: NRR-18-2482_Suppl2.pdf-258-Unnamed_0
Caption: Differentially expressed genes identified in this study (CSCI_8w vs. sham)
Genes (18): PKNOX2 BEND7 HECTD2 ZCCHC24 DRGX KLHDC2 ARF6 INTS6L CFL2 INPPL1 CRYL1 GTF2A1 SUGT1 PCF11 LRFN5 FBXO33 MARCHF8 DDIAS

Column: NRR-18-2482_Suppl2.pdf-258-Unnamed_14
Caption: Differentially expressed genes identified in this study (CSCI_8w vs. sham)
Genes (17): HECTD2 PCF11 GTF2A1 CRYL1 INPPL1 CFL2 SUGT1 FBXO33 ARF6 BEND7 LRFN5 KLHDC2 INTS6L DRGX ZCCHC24 DDIAS PKNOX2

Column: NRR-18-2482_Suppl2.pdf-259-Unnamed_0; NRR-18-2482_Suppl2.pdf-259-Unnamed_14
Caption: Differentially expressed genes identified in this study (CSCI_8w vs. sham)
Genes (13): VDAC2 TAF3 BMS1 GHITM RET NSD1 PDZD8 VSTM4 PRDX3 ATP5F1C HPRT1 ZNF503 ABRAXAS2

Column: NRR-18-2482_Suppl2.pdf-260-Unnamed_0; NRR-18-2482_Suppl2.pdf-260-Unnamed_14
Caption: Differentially expressed genes identified in this study (CSCI_8w vs. sham)
Genes (13): NSMF FUNDC2 PSMC3 ISCA2 PACSIN3 MOAP1 ZFYVE1 ZNF219 TTC7B UBTD1 ARHGEF40 BTNL9 NDRG2

Column: NRR-18-2482_Suppl2.pdf-261-Unnamed_0; NRR-18-2482_Suppl2.pdf-261-Unnamed_14
Caption: Differentially expressed genes identified in this study (CSCI_8w vs. sham)
Genes (13): NELL1 HACD1 SLC6A5 ABTB2 C1QL3 CACNB2 SPRED1 CEP295 KCNC2 HIF1AN CLMN IFI27 BRD7

Column: NRR-18-2482_Suppl2.pdf-262-Unnamed_0; NRR-18-2482_Suppl2.pdf-262-Unnamed_14
Caption: Differentially expressed genes identified in this study (CSCI_8w vs. sham)
Genes (13): APBB1 COPS2 PLEKHF1 BTRC SYNPO2L WBP1L CKB CCT2 FRS2 ARIH1 GABRB3 TRIM44 ANAPC16

Column: NRR-18-2482_Suppl2.pdf-263-Unnamed_0
Caption: Differentially expressed genes identified in this study (CSCI_8w vs. sham)
Genes (16): HDGFL3 IDH3A IFTAP ZMAT1 LEO1 LMO1 USP54 NDEL1 TAF10 DENND2B PRKCB GALR1 CYB5A HSP90B1 SEC11C RPL27A

Column: NRR-18-2482_Suppl2.pdf-263-Unnamed_14
Caption: Differentially expressed genes identified in this study (CSCI_8w vs. sham)
Genes (15): IFTAP PRKCB ZMAT1 IDH3A CYB5A DENND2B USP54 GALR1 HSP90B1 RPL27A LMO1 TAF10 SEC11C NDEL1 LEO1

Column: NRR-18-2482_Suppl2.pdf-264-Unnamed_0; NRR-18-2482_Suppl2.pdf-264-Unnamed_14
Caption: Differentially expressed genes identified in this study (CSCI_8w vs. sham)
Genes (15): BLCAP TERF2IP ZNF606 PLEKHA7 PATL1 NNMT B2M LDHD CLPX NAV2 AP1G1 VPS39 KIF7 CACNG2 ZNF592

Column: NRR-18-2482_Suppl2.pdf-265-Unnamed_0
Caption: Differentially expressed genes identified in this study (CSCI_8w vs. sham)
Genes (12): MAPRE2 AKTIP STX3 NUDT21 MRPL16 PDIA3 MAP1A YWHAB PBX3 MBD6 MARS1 NYAP1

Column: NRR-18-2482_Suppl2.pdf-265-Unnamed_14
Caption: Differentially expressed genes identified in this study (CSCI_8w vs. sham)
Genes (11): MRPL16 MAP1A MBD6 PDIA3 NUDT21 AKTIP YWHAB PBX3 NYAP1 MAPRE2 STX3
